Paper: PMC7051881
Source: Rummagene, which extracts columns of genes from supplementary tables. Genes are given as human symbols even where the study used another organism, and not in the table's order.

Column: IJC-146-3087.nxml--Biomarker
Caption: specific drugs was compared between MSI‐H and MSI‐Stable patients (Fig. 1 a and Table **2**)  Relationship between protein biomarkers and MSI‐H, TMB‐H or PD‐L1 expression status1Protein markers and MSI‐H statusERCC1MGMTRRM1TOPO1TUBB3Protein markers and TMB‐H statusTOP2AProtein markers and PD‐L1 positivity
Genes (5): ERCC1 MGMT RRM1 TOP2A TUBB3
